Source: Rummagene, which extracts columns of genes from supplementary tables. Genes are given as human symbols even where the study used another organism, and not in the table's order.

Genes (2137): GJB3, RCC2, INHBA, PLXNB3, PCDH7, COL5A1, LRRC3, CBLC, KIF12, SELENOP, LDHD, FOXM1, MCM4, NEXN, BDH2, FAM228B, TDRD5, RASGEF1A, CA11, FILIP1, TNFRSF10A, FGL2, BUB1B, IL32, C3orf18, HOXA2, CLN6, SGSM1, CEMIP, JAK3, RHEX, AJUBA, CENPA, SYN2, RTL5, ASF1B, GSTM5, MINDY1, RAB3A, CHRNA7, GPRASP1, TROAP, SPARCL1, OXCT1, CSRP1, LRRC2, HOXB7, JUN, MAL2, S100A9, LRP8, ATF3, SUSD4, INAFM2, SFRP4, TMEM47, CHI3L1, TCEAL3, TCF21, C4BPA, DTNA, PRICKLE2, ZNF483, FGFR1, SUSD5, ZNF485, PILRB, CSMD2, APOBEC3B, MAD2L1, ADAMTS2, CREG2, NLRC5, LY75, LGR5, PHYHD1, HEATR1, ANKRD35, CCN4, ADRB2, TMEM8B, TMEM26, ACKR3, DNAJC18, KCNN4, HOMER2, PTGDR2, LMNB2, OSBPL6, MICB, ZBTB7C, MPC1, FCGBP, ZNF331, JAKMIP2, PDZRN3, TMC7, HOXC10, FBXO17, RAD51AP1, SPEG, ZIK1, EVA1A, ERCC6L, NAP1L5, LRFN4, MYBL2, ITPR1, TLR3, ADAP1, CAV1, RUMY2, TYMP, RNLS, PMFBP1, INPP5A, BNIP5, PRR15, IL11, ARHGAP11B, SLC44A4, SPAG5, MYOM3, RBP1, CDKN1C, SLC25A4, CADM1, HSPB7, CEP55, WFDC1, FMO2, GADD45B, IER5L, HOXA4, ALOX12, GLUL, ATP11A, KRT23, BID, COX7A1, SEMA4G, RASL11B, NXPH3, ANKRD29, FABP6, TNXB, MARCKSL1, NRN1, KIF26B, CD300LF, GLI3, KIF21B, LHPP, RHPN2, ZNF829, BCL2L14, MS4A2, PNCK, HMCN2, TPX2, MFAP5, LSR, CA2, AR, ONECUT2, ANLN, PDLIM3, GINS2, RNF128, NCEH1, CD1C, TWIST2, CNN1, EVC, PKIA, EGR1, PPP2R2B, POLR1G, ANGPT1, FAM81A, INSYN1, WIPF3, ULBP2, PUS7, RAMP1, CYP4F12, WNT9A, SLC39A10, ILDR1, ABCA8, NLGN4X, FANCI, KL, PPM1K, ATP2A1, ACAN, P2RY6, EPHA10, RAB3IP, HSPD1, GALNT15, STRA6, KCNJ12, CLIP3, SLC52A2, MARVELD2, ZFP28, MMP7, SLC2A4, PPAT, LAMC2, C1QTNF3, RECQL4, PTGDS, ASPM, TENT5B, AMPH, RTKN2, ANKRD13B, RNF180, FBXL22, PHYHIP, DDX11, CENPI, TMEM220, CIMAP3, ZNF354C, DIAPH3, PPL, RAI2, FLNA, HASPIN, TEF, SLC4A11, CXCL17, CLEC5A, ANKS4B, PCDHGC3, COL6A3, ADAMTS6, BCL2, TSPAN13, SMPDL3B, STAC3, NPTXR, COL23A1, ADAMTSL4, ARL4D, WNT5B, MST1R, ECRG4, PIGW, NFIX, CCDC34, MTFR2, NANOS1, XRCC2, TUBB2A, DIRAS3, KRT20, ZNF367, ACE2, DKC1, SOD3, COPZ2, JCHAIN, PDK4, GABRD, ITPKB, LEF1, MSR1, TRPV6, CLCN2, EFHC2, ESM1, FOXN3, MMP11, USH1C, ST6GALNAC2, ARPC1B, CPE, MCM2, PYCR3, SLC7A11, CCL3L3, C2CD4D, CHIC1, GFOD1, PKHD1, NCAPG, LIPF, FAR2, DOCK3, MUCL3, RAB30, SNPH, APOD, DNAJB5, SERPINA1, GAB1, CCNI2, ZWILCH, E2F8, CCDC80, FGF13, P2RX1, DMPK, IYD, CLU, KIF18B, RARRES1, CPA3, IQCN, B3GNT6, LRCH2, PARD6B, SLITRK6, PDZD2, CXCL3, AURKB, IQGAP3, COMP, ZIC2, SEMA3D, TIGD1, ETNK2, FBLN1, ITPR3, HDC, ABHD11, ZNF844, MSRB3, ARHGAP11A, LANCL3, ABHD17C, GFRA3, KIFC1, SCN4B, LAMP3, SPC25, TAMALIN, SYP, RSPO3, PPP1R12B, ABCC3, PRRT1, PRKCB, UAP1L1, PLPP1, TMEM238L, ANK2, MT1E, IRX3, OIP5, CKS2, IKBKE, ZNF880, ST3GAL3, PCDHGB5, ADAM8, MOCOS, SHH, APOE, LOXL2, EPHX1, RAD51, TTK, ESRP1, DNAH2, HAPLN3, CXCL12, CDK1, GLIPR2, RUNX1, C1QTNF6, GOLT1A, ZNF470, BIRC5, GNG11, RGS4, SERTAD1, SLC26A6, MET, LIMS2, THSD4, BARX1, NR2F1, EPSTI1, SEMA3E, DSCC1, MXD1, PEG3, COL28A1, PAFAH1B3, SLAIN1, PER3, SYNE1, NME4, ADAMTS1, GALNT17, ITGA9, GJB4, C2orf15, ZNF695, PDX1, PRAG1, GSTA1, BHMT2, BOC, CDCA7, SPINK1, NDNF, FAHD2B, HK3, THBD, RFC4, NCALD, CD36, LIMCH1, MAP3K21, BATF2, CRACD, ATP1B2, PLPP7, SPC24, LMO3, TMEM100, ANKRD65, PIMREG, RAB9B, CIART, S100A8, DUOXA1, TMTC1, C4BPB, BAG3, CHRDL1, DDIAS, F12, RCSD1, TNNI1, GHR, CD80, PPP1R3F, AIF1L, DNMT3B, LMNB1, SLC6A16, BTC, PAK3, ZNF888, KDELR3, CSRP2, SMIM10, PRDM5, KPNA2, DARS2, SEL1L3, COL7A1, EFNA3, CHADL, PYGO1, RUNDC3B, BMERB1, CPEB2, COL11A1, NR6A1, NPIPB11, L1CAM, CPNE7, TNFRSF9, DPT, HSPB8, PDGFD, TUBA1A, POU6F1, FIGN, FEZ1, TNS1, ADD2, PRKAR2B, VSIR, CYB5R1, TSHZ3, MICU3, DEPDC1B, SCN7A, FBXO27, KIF24, CASQ2, FN1, PSCA, PCDHGA2, COL21A1, CDH23, SLC28A3, TMOD2, TNFRSF4, SNRPN, FAM161B, ARHGAP39, SMIM14, ZBTB16, PODNL1, CHST13, AKR1C1, CALCOCO1, FAM13C, HENMT1, GRB7, SPTSSB, CCDC106, SH3TC2, SOX4, CNTN4, MAP9, HELLS, BMPR1B, MYZAP, MDFI, IGFBP2, CYRIA, LARGE2, TBC1D31, HOXC9, HNF4G, RYR3, ICOS, F2RL2, PDE1B, HOXA10, TM4SF5, SLC2A5, SLC27A2, NGFR, TMPRSS4, FOXL1, CLSTN2, SMTN, ALDH3A1, CYS1, MFAP4, E2F2, ZNF879, GPER1, PGR, ILK, F10, SLC6A14, FAM3D, CDCA8, DES, NICOL1, ADH1C, HNF4A, DGKI, SLIT3, CLTB, SLIT2, MCC, C1QL1, CCNB2, GRIN2A, PLIN4, TIAM1, ID1, WSCD1, FNDC1, TONSL, JDP2, LLGL2, HPDL, ST8SIA1, WNT4, SLC11A1, TLE2, NEGR1, TTLL6, LTBP4, CCDC69, NXN, CERS4, GPR146, ITGA7, PTPRH, ITM2A, ANTXR2, CHEK2, ADM2, RNF217, FLNC, RGS5, TRPC1, DHRS9, KLF9, GDPD3, C12orf75, COL1A2, SLC2A12, TIMP4, HJURP, P3H4, OSM, RRM2, MAP7, FOXP2, HOXA11, NPR1, ZSCAN31, EPM2A, CLDN2, HDX, SUCNR1, LEPR, FAM91A1, PRRG3, ZNF385D, OTX1, TSC22D3, HGD, ATP1A2, TSPOAP1, MTBP, PARPBP, KCNMA1, PDE8B, DDR2, HOXB13, HACD1, TOMM34, FAM117A, LRRC17, GKN1, GADD45G, UBE2C, ST14, HDAC9, CXCL1, FAXDC2, BBC3, IGFBP3, PLOD3, C11orf96, TMEM132A, DNM3, PMM1, HELB, TUBB2B, FOSB, EFS, OSBPL1A, TCF7L1, EMP3, CDC25B, GYPC, ITGA11, ARMCX2, FGF7, CCR10, PTGIS, TMEM200B, DHRS2, PTGER3, AOC1, TBC1D30, PPP1R3C, TLL1, TOX, TNFRSF12A, ANO9, TNFRSF10B, ALDOB, SVIL, APBB1, CC2D2A, SYTL5, MMP28, TCEA3, SCARA3, ZNF724, TMEM74B, CHEK1, TPM1, SLC60A1, PTPRO, EPHB6, ASPA, CAND2, PIF1, SIX1, FAM111B, EFEMP1, PRKG1, THY1, EME1, SPTBN4, HDGFL3, OXTR, BMP8A, BEX4, TLX1, TUBB3, ELL2, SNCA, KIF11, MTFR1L, CTLA4, CCDC150, FHOD3, HBA2, PI16, CSTA, CDCA2, BGN, PCSK9, ITGAX, WDR90, MEOX1, ZCCHC24, RIMBP2, RBPMS, CDCA5, RBP7, MSH5, FNBP1, EGFL6, PDE4C, WDR72, TWNK, NUSAP1, TPSB2, FAM149A, S100A1, MMP3, EOMES, TYMS, ADAMTS8, PACC1, DIRAS1, CENPU, MSLN, FRMD3, LZTS1, PGM5, MEIS1, LTF, SLC12A8, REEP1, CDCA3, IL11RA, ANKRD37, ERO1B, VAT1L, CDC25A, ASCL2, AHNAK2, PDE2A, ADGRD1, KIT, SOX17, ARHGEF26, CHDH, MARVELD3, GPLD1, HRH2, INKA1, CLEC10A, CPLX1, C2, NBEA, PAQR7, ATOH8, PIK3AP1, ZNF165, TIPE3, CATSPERB, SMIM22, HOXC11, SPDYE5, SLAMF8, SEMA5B, MT1G, TK1, GPAT3, MELTF, PAMR1, DHRS7, SATB1, FSIP2, ANGPT2, TRAIP, SPDL1, ACER2, RIPK2, EZH2, PDE9A, BAMBI, SACK1B, GABARAPL1, ZFP36, STK32B, MROH6, LIG1, WNT2, SORBS2, TRIM10, RGMB, GABRB3, CDC6, TSPYL2, CKB, ZFPM2, DKK2, GNAZ, ABCA9, NR5A2, TP73, ATAD2, NHSL2, CSRNP3, ENC1, DSEL, KCNQ4, SORBS1, SLC5A6, SLC1A5, CIP2A, HMGA2, MATN3, SOCS2, NUP62CL, SCRG1, PTPRS, CGNL1, PBX1, DAAM2, SGO2, EPHX2, TGFB1I1, CENPL, KCNJ14, TPD52L1, RECK, ORC1, PMEPA1, RIMS3, PPP1R3G, DCAF13, PLAU, C1orf21, AMOTL1, HMGA1, ATL1, PTPRD, ROR2, ARHGEF38, LILRB5, E2F3, CTHRC1, SKA1, MYL9, ZNF853, PPM1H, DNAH17, AKAP6, CFD, GCNT4, RAD54B, NRXN3, KIAA1549, SULF1, FCHO1, ENTREP1, CCDC107, ELF3, GLRB, TACC3, PLEK2, FRZB, RSKR, SMARCD3, ECT2, TICRR, SALL4, KRT8, PCSK1N, RASSF7, MUC12, OLFML2B, USP2, ADGRG5, ASB2, FRMD6, MEST, BORA, TRIM31, SYPL2, CCL3, COL12A1, CHTF18, KIF20B, RNF43, AK4, BNC2, SPACA9, MCM7, PIM1, SCN3B, ARHGAP20, ESPL1, THNSL2, HOXB9, FAM107A, STOX2, ACADSB, TFF2, HPGD, CEP15, ACTC1, OSCAR, ZBTB47, B3GALT4, HADH, MYO7A, TAGLN, HOXC6, SLC9A4, FGFR4, ADAMTS15, LBX2, ACKR2, PRR11, S100B, LRRN4CL, DPY19L1, FHL1, COL4A5, PDE7B, SNORC, TNFSF12, DNMT1, MYO1B, CRY2, VSTM4, SPAG16, SNTA1, SLC4A3, NOX4, AOX1, FOXS1, NUF2, CCDC146, E2F7, UGT8, CNFN, NCAPG2, KREMEN2, CDCP1, ZNF287, IQANK1, LIF, TMC6, GRIN2D, BLM, KDF1, KLHL13, RHPN1, BTG2, AGMAT, NRTN, CDON, KIF18A, GPR35, UHRF1, TOX3, KCNK3, OLFM1, OAT, RELT, CACNB2, PINK1, MYH11, ACTA2, GPD1L, FNDC5, CDC20, MPP1, HAVCR2, CBX2, CENPM, PALM2AKAP2, PBXIP1, ZNF569, HROB, GREM2, TMT1A, CLDN4, HLF, ABHD8, PPP1R14A, NDC80, SLC51A, MYEOV, SMDT1, KRT18, PABPC1L, LY6E, NEURL3, TMT1B, AP1S3, COL10A1, FAM13A, INMT, CYP2C18, RERG, NOTCH3, NPR3, AOC3, VAMP2, CAD, FGFBP1, WASF3, METTL27, HACD4, MOGAT3, RCC1, TLE4, CDKN1A, PALLD, GAS2L3, IL33R, SRPX, PGGHG, KCNN3, IL17RB, MYB, PLPP3, GCNT2, ZNF570, URB2, RCOR2, FBXL7, MPZ, CDKN3, CENPW, BEX5, CNR1, SH3BGRL, KCTD15, INKA2, ANGPTL1, PTGER1, CFAP157, KLHDC8B, LHX4, GSPT2, CLIC3, FCGR3A, NMUR1, PALMD, STARD9, COL14A1, CGN, ZNF134, PLA1A, ADAM12, HOXC8, TNFRSF11B, KIF15, RAD54L, NCS1, ADGRE2, MLLT11, PDE1A, MPDZ, EMP1, RAB6B, TCEAL7, GDPD5, TSPAN2, TARBP1, CCL21, CELSR3, NME1, HSH2D, KLF4, SGCE, DUSP5, BRI3BP, CFAP221, ASPHD1, TMEM150B, TIMP3, CXCL6, PTN, GBP5, PRAME, AAMDC, TMEM139, ANKRD33B, EBF4, ANOS1, HK2, CIDEC, SPART, PARP14, GNAI1, ALDOC, SLC15A1, TCEAL1, MTURN, FAM110B, CBR1, MXRA7, KRTCAP3, PMP22, ABLIM3, NR3C2, SYNC, VAV2, KLF2, STAT1, SLC25A34, SLC52A3, PLA2G7, SAPCD2, DZIP1, SMC4, ADGRF4, APOC1, PODXL, ATP5PF, TGFBR3, RGS9, CXCL16, ZNF677, IFI6, SPATA13, CENPF, MMRN1, CLEC3B, AMT, LDOC1, HSD17B6, COL22A1, RCAN2, P2RY14, CLIP4, POC1A, UBE2S, C2orf72, EPOP, COL3A1, F13A1, TREM1, ZNF229, CROT, ARRDC4, CHSY3, CHGA, DENND2C, NR4A3, SMIM10L2A, HMGN5, SELENBP1, PRADC1, CYP1B1, HSPB1, RASD2, ITIH5, AKR1C3, LAYN, LRRC4, FERMT2, XKR9, PRKAA2, CCNE1, EVC2, SERP2, PITX1, CHL1, DISP1, L3MBTL4, SMOC2, NDRG2, OSR1, CDX2, CITED2, SLC9A5, CYBRD1, C1QTNF7, KIAA1614, FIGNL1, CHIT1, KCND3, EFNA2, NDN, PITPNM3, KLHDC7B, SCN3A, PDE5A, NEIL3, MCIDAS, ATP8B2, TTC28, DUSP1, ADGRL3, TTYH3, CELF2, GPR3, SMAD9, CYSLTR1, KCNJ15, SACK1H, NR4A1, DUOX1, ARLN, SYNM, PASK, FIRRM, RASL12, AKR1B10, THBS2, RTKN, HAND2, CHRNA5, NDRG4, CYP27B1, GINS1, CRACR2B, ZNF595, GSN, MACROH2A2, RGMA, SEZ6L2, AMH, P2RY1, MNX1, PRR15L, RGN, PKNOX2, FANCB, DCHS2, VSIG2, DNAH3, NRG1, SPON1, DIXDC1, PBX4, SPOCD1, RBMS3, TRABD2A, MELK, SNX10, SLC17A9, MXI1, MAP2, LDB3, SLC29A2, CARD11, KLK6, ZNF761, SGCA, CACNA1D, ZNF662, IRF8, AADAC, ADAMTSL3, LIFR, TP53INP2, MEIS2, JAM2, GGT6, PLPP2, MMS22L, GNG7, DLG2, POLD1, MPV17L, MCM8, MMP12, PCLAF, CYP2B6, CLMB, RASGRP2, GSTA4, CAPN9, HGH1, MAGI2, SALL2, KCNIP3, PHGDH, CENPK, DNAH5, NCAM2, C2CD4A, SRMS, C5orf34, ZNF471, FOLR2, CNGA1, UNC13A, FAM110D, GDPD2, EPS8L3, LPAR1, MGP, ROR1, DENND2A, CILP, LINGO1, MACC1, ALDH1L1, TSPYL5, SCG2, GNAO1, HMGB3, CHST1, KCNE4, ASAH2, TXNIP, SSBP2, EDN3, CENPE, AP1M2, TRIM59, CLSPN, POP1, ASAP3, REEP2, CTF1, PINLYP, MUC13, SLC39A5, PLK4, GDA, GDF15, NFKBIE, KLF8, APOB, NDC1, COL4A1, SH2D2A, RTN1, MAPT, EPB41L3, CTTNBP2, ABCA13, CFB, MYOCD, IL2RA, LIMK1, SETBP1, CYP39A1, CDC7, DCLK2, DUSP19, GAD1, PRR7, CNRIP1, MALL, RAB42, EML1, PID1, FRMD5, CPED1, ADAMTS14, MMP10, CETP, TIMELESS, AFF3, EGR3, EFHD1, DMD, EXO1, PER1, SCIN, FUT4, TEDC2, CDC45, HOXA13, FKBP5, MYL6, GAS7, CBFA2T3, HSPB6, ARSL, CAP2, TNFSF11, ZDBF2, PAQR4, PLCD1, ECHDC2, PGC, KIF23, SOX21, RASL11A, C10orf95, CKAP2L, RHOB, TDRD6, LARP6, MAGEE1, PAIP2B, PCDH9, OMD, TRIP13, SIK1, SLC9A9, AGRN, JUNB, CFAP43, TSPAN7, ARMCX1, TMEM71, MPP7, TESMIN, BRIP1, FAM229B, KLHDC1, TNFRSF25, PDGFRB, TUSC1, NPFFR1, IL4I1, PROC, ENTPD3, ERN2, CAPN6, CD72, TMEM63A, GAS1, FANCD2, ESR1, XCR1, SHCBP1, AHNAK, ADAMDEC1, CLDN5, FAM184A, MYRIP, CENPO, EPHA7, MID2, CCDC138, CKS1B, CHRM3, PRKN, STRIP2, ZNF71, IL23A, ZNF415, MPP2, LYN, ZNF568, CCDC78, GPX3, DSN1, MKX, RPS6KA5, FOXA2, MN1, CEACAM6, PRNP, ACADM, NOX1, NELL2, CXCR2, IRAG1, ID4, RHBDF2, SIDT2, TMOD1, CXCL9, GPT, MOCS1, LRRK2, CLDN11, EPHB2, CST2, CLDN3, AGT, KRT17, MARK1, HOXA5, GJB1, ADAMTSL1, WWC1, SHISAL1, HIF3A, PGM2L1, ZNF195, RMI2, DNA2, MAP6, FANCA, JAM3, ADH1B, ZNF860, EMX1, CCL11, ACKR1, CLCN4, PTPN13, FAXC, CPXM2, FBXL6, P4HA3, LONRF2, TIMP1, MAOA, PLAC9, FUZ, RFC3, LYVE1, GPRIN3, CADM4, SYNGR1, OAS3, SMIM5, CCNB1, KNL1, MND1, MITF, CACNA2D1, CEBPD, LAMB3, MAP1B, IGFBP5, NCAPH, TOX2, DCN, SEMA6D, FCN1, GINS4, OSGIN1, RNF150, SERPINB5, BDKRB1, IGSF1, THRB, CAVIN1, SPACA4, PLEKHS1, TREM2, TMEM200A, SHISA3, EHF, LMOD1, MUC3A, TPSAB1, FOXP3, FABP4, SIRPB1, TACR2, CPXM1, FOXF1, CD79B, CDH11, F2R, SCUBE1, GPRASP2, ADCY2, SH3BGR, TUBB6, MRGPRF, SLC1A7, LILRB4, CAPN12, COL1A1, RNASE1, ADAM33, C16orf89, KRT7, NFATC4, PTHLH, XK, EEF1A2, NEB, CCDC9B, IGFBP6, LYNX1, CORO2B, BRCA1, CCNF, ETFDH, IL17D, PTPRZ1, SLC25A23, CENPN, VLDLR, SOX5, CADM3, EIF4E3, KCNC3, FRK, BAIAP2L2, ABCG2, FBXO41, DYNC1I1, LIPG, CLRN3, TTLL7, CCL15, HES6, MAPK10, PHC1, TOP2A, TNFSF15, HAS3, OGN, CFAP251, ALKBH7, TBX1, FAIM2, FIBIN, CXCL14, TTC9, ABI3BP, PRC1, TRPM2, STARD5, GRIP1, CES1, PRDM8, STON1, SERPINH1, LGI4, ABCC9, MYEF2, RORA, E2F1, AKAP12, FGF14, BCL2A1, WDHD1, MGAM2, CFAP91, HSPA2, STK31, LAD1, LAMA2, CHAF1B, RBPMS2, APCDD1, MAPK3, MGAM, HNF1A, RNFT2, MAPK8IP1, CACNA2D2, DNAJC22, PKIG, DACT3, DTX4, HKDC1, SYNDIG1, ADCY5, GRIK5, PAX8, ZNF135, TFAP2A, PLCD4, ESCO2, INAVA, PALM, TUB, KCNJ5, DEPDC1, FAM227A, FZD10, CBX7, RBL1, TMEM25, CEP85L, FOXD2, MICALL1, CAMK1D, CLCN5, CAVIN2, GPR155, USP51, POLQ, CES2, NEK2, CHML, CLMP, TMEM108, GEN1, CARNS1, MYOM2, IGF2BP3, GLTP, FAP, RPP25, CLDN1, GPRIN1, TNNC1, OCLN, MDK, POF1B, MXRA5, ITGA2, ETV4, IGSF10, SH3KBP1, AKR1C2, SLC22A17, HOOK1, LGALS4, ROGDI, DCBLD1, NNAT, SMPD1, MADCAM1, JPH2, BUB1, GAMT, SGO1, RDM1, FOXF2, CAB39L, FZD2, RGS2, GALNT16, PLN, HPGDS, DGKG, WDR62, OVOL1, ST6GALNAC6, KBTBD12, UBD, GTSE1, PCSK1, STIL, SKP2, TMCC2, NETO2, IL2RG, DSTN, ZSCAN18, KNTC1, CTSF, MYOM1, ISG15, ZNF626, PRIMA1, TLCD1, GPM6B, SHF, PRKCG, C3orf52, CCNO, BCL11A, PYCR1, PLCL1, RTL8B, ARHGEF37, BNIP3, VCAN, SSPN, NCAPD3, POLE2, XPNPEP2, LGALS9C, PHLDA2, PRR19, FBLN2, THEM6, B3GNT8, ACTG2, ALDH6A1, ME1, FBXO32, ITGA8, CDH17, NTN4, SSC5D, SPARC, PYGM, NR3C1, CLDN7, TMPRSS3, MAPK15, DCLK1, ARHGAP24, FXYD6, SLC28A2, PTGS1, BRCA2, SLC7A8, PLXNA1, SGK1, AGBL2, BOP1, FCGR1A, ADAMTS12, GRHL2, STUM, PLAUR, PDLIM2, ZNF793, FOS, TSPAN5, TMEM255A, IL6R, HNF1B, MINAR1, SIX4, ECEL1, KCNAB1, SERPINE1, NACAD, SINHCAF, ADAM23, DSG2, SLX4IP, SERTAD4, NAALADL1, MSX2, BEX3, NXPH4, CACNB4, SYNPO2, FOXA3, GNAL, PTTG1, RAP1A, SCUBE2, CCL4L2, CCL20, EYA2, MT1M, NTN1, ZBTB4, COLEC12, CHST15, PRKACB, ZNF469, MASP1, CRYL1, TAFA5, JUND, SLC16A7, CDH2, CXCL8, ATAD5, UCHL1, MYRF, CNTN1, FAM50B, MUC16, TENM2, MATN2, RGS11, CXCL10, APLN, ADGRG1, MT-ND6, NUDCD1, SAT2, FNDC4, OSBPL3, WDR97, CELSR1, HBB, SIGLEC12, P3H2, TRIM15, MFAP2, PIP5K1B, ACOX2, ATP13A4, RAB19, PLCH1, SOX2, SGCD, SOX9, APLP1, KIF4A, CA14, C7, FHL5, TNS2, ZNF385B, NCKAP5, GSDMB, DLGAP5, FEN1, ID3, NOP2, GPR160, NUPR1, SLC25A42, PCDHB4, ADGRG2, BLVRB, CSRNP1, CCNE2, CFP, IL16, CGAS, PLEKHO1, NSG1, PLEKHG4, CKAP2, GNG4, IL33, NFASC, KNSTRN, CFL2, MEX3A, TRIB3, ANGPTL4, SBSPON, HELZ2, AQP3, PDE1C, RNF207, MISP, GGH, SAMD12, CDIP1, CCNA2, ZNF518B, FAM3B, GSTM2, FGF2, C14orf132, KIF20A, F2RL1, IGF2BP2, POPDC2, MMP9, AKAP19, KIF14, XPO5, C3orf70, NPTX2, NUDT7, YDJC, POU5F1, TPM2, RAB3C, ACACB, RNF122, IL24, MMP1, BMP1, SOX15, HOXB6, DBF4, ECHDC3, OAS2, CMTM7, MAF, PLK1, A4GALT, CILP2, SLC12A7, GPRC5A, MT1X, MASTL, SOBP, TNFSF4, EFCC1, SKA3, ESRRG, PKDCC, CDT1, CH25H, EPHA4, CDH3, SOX6, NECAB1, RTN4R, SCARA5, VIL1, ARHGEF4, CARD14, PKMYT1, CORIN, ANO5, COL4A6, GFRA1, CEMIP2, DNAJB4, SATB2, GSTM3, CDC25C, C1QTNF2, GPR39, MT2A, NFE2L3, CREB3L1, AUNIP, CRYAB, COL5A2, ZNF468, ZNF239, KLF15, MYLK, TEAD4, SNCG, HAGHL, ERFE, PIK3C2G, UBE2QL1, PBK, CRLF1, SLC7A4, MDGA1, WLS, KLHL35, NTRK2, MKNK2, WNT7B, MKI67, FAM180A, PCDHGB7, PCDHGB6, ALDH3A2, PDLIM4, SMC2, SVEP1, TDRP, UST, TIGIT, EPCAM, NIBAN1, ORC6, HCN2, PRELP, KCNMB1, AASS, ARFGEF3, ARHGAP6, FKBP10, KIF2C, PRSS22, BIK, MC1R, RELN, ZGRF1, BATF, RAB15, AURKA, COL8A1, BTD, ZWINT, SLC16A9, STC2, MAPRE3, TSPAN8, KCNE3, PRR5L, ARHGAP10, HMMR, HES2, PDZD4, RYR2, BCKDHA, QSOX2, TUSC3, SELP, RHOJ, CEP72, PARD6G, VSTM2L, SPP1, ZMYND15, IFI30, ZDHHC23, ELFN2, POPDC1, PTK7, NCAM1, MAMDC2, ST6GALNAC3, PRUNE2, CACNA1H, NCR3LG1, F5, PMAIP1, MAGEH1, DNAAF9, PCNA, PTGR1, CIT, ARHGEF25, MTHFD1L, BAIAP2L1, RUMY1, KANK2, RRAD, USP43, CTSV, MAOB, SELENOM, FERMT1, IDO1, RFWD3, NOVA1, KAT2B, UBE2T, ABCA6, SACK1E, PODN, DNASE1L3, ABAT, CST1, OLR1, PSD, KRT80, HTR1D, TOM1L2, SLCO4A1, ECM1, TDO2, MTHFD2, SDS, PPP2R3A, DTL, PIPOX, MCM10, DTX3, BMP6, OLFML3, CXCL11, TMC5, SFRP1, ARHGAP8, GPX2, KCNH2, KLHDC8A, SOSTDC1
Column: 12944_2024_2122_MOESM2_ESM.xlsx-Table_S8-mRNA_DEGs_in_Tumor_and_Normal_Groups_n_2145

Genes (183): PDE2A, LIPF, HK3, SDS, SNPH, BNIP3, PRKN, TLR3, SLC25A4, BCL2A1, HMGA1, OSBPL1A, SLC25A42, AK4, TSPOAP1, TP73, RNF122, EYA2, TWNK, ABCA9, HSPD1, MYOM2, SPART, BCL2, KLK6, KANK2, PDK4, DCN, CAVIN1, PINK1, TOMM34, NOX1, ATP2A1, NME4, ANK2, PLAUR, MTHFD1L, HADH, CROT, SGK1, PPP2R2B, MAPT, ABHD8, SLIT3, DARS2, FEZ1, MXD1, COL7A1, LYN, GABARAPL1, MTFR2, TUSC3, HMGN5, BCKDHA, PYCR1, HPDL, MAPK3, HK2, DHRS2, AKR1B10, ECHDC3, MSRB3, ABAT, AASS, CRYAB, SOX4, TREM2, HEATR1, IFI6, TMEM71, MAPK10, ACE2, CNR1, CYP1B1, E2F1, BBC3, DLGAP5, MAP1B, MLLT11, LRRK2, RAB3A, ASAH2, BTD, DMPK, RECQL4, PMAIP1, LDHD, CHDH, POU5F1, NME1, TRIM31, ARMCX2, PLN, PIF1, TXNIP, CLU, BIK, JUN, TYMP, PID1, ACADSB, CCNB1, EPHX2, ALDH1L1, BRI3BP, SLC25A34, TMEM8B, BID, ECHDC2, CYP27B1, BAG3, CDK1, MARK1, MTHFD2, MPV17L, ANKRD37, REEP1, DNA2, HJURP, ALDH3A2, NEB, PPM1K, NR3C1, HKDC1, HELZ2, ABHD11, EFHD1, ABLIM3, MT-ND6, SLC2A4, RGS2, SNCA, MMP1, TYMS, PGR, MAOA, AMT, MYEF2, NDRG4, NR4A1, COX7A1, P2RY1, MMP9, ALKBH7, ARMCX1, EPHA4, ACACB, DNMT1, ALDH6A1, IKBKE, FAM110B, ALOX12, RAD51, FKBP10, GLUL, PRKAA2, CDC25C, ME1, ACADM, NOX4, LIG1, MACC1, SMARCD3, ETFDH, MICU3, RUMY1, OAT, OXCT1, DNM3, FEN1, MAOB, HIF3A, SLC25A23, POLQ, GPER1, MOCS1, SMDT1, AGMAT, MTFR1L, ABCG2, MPC1, CYB5R1, MAPK8IP1
Column: 12944_2024_2122_MOESM2_ESM.xlsx-Table_S9-Mitochondria-related_DGEs_n_183

Genes (298): ISLR, FAM180A, MEOX2, MYLK, PDZRN3, SFRP1, AMIGO2, CLDN11, RPS4Y1, ARSI, COMP, MMP2, ECRG4, OMD, DPYSL3, LRRN1, KRT20, RBPMS2, ITGA11, SLC3A1, CRYAB, PNMA8A, MYOM3, MAOA, FGF14, MKX, ITGBL1, COL10A1, SFRP2, SYNC, PEG3, SERPINE2, LTBP2, CYP1B1, STON1, EVC, EMX1, HCAR1, PGM5, C14orf132, CRISPLD1, SALL2, DPEP1, KCNMA1, COL1A1, PDE3A, TWIST1, MSRB3, PLXNA4, TIMP3, CA2, ADGRF1, ISM1, FBXO17, QPRT, SYNDIG1, SULF1, GALNT15, COL6A2, P4HA3, SRPX, ADAM33, C7, NALCN, SFRP4, OLFML2B, ECEL1, COL8A2, PDGFRL, ST6GALNAC5, CNTN1, GLT8D2, RGMA, ASPN, THBS4, PI16, BICC1, FGF7, LMOD1, INSYN1, ACTG2, PRUNE2, AR, HOPX, FBLN1, CRABP2, FBLN2, NOX4, COL5A1, PI15, GUCY1A1, BOC, MGP, IGF2, PTGIS, OGN, NCAM2, EMILIN1, SLC6A14, GLI1, TNS1, NPTXR, BARX1, CPXM2, PRODH, FOXC2, L1CAM, IGFBP6, EYA4, PEG10, CDX1, UCHL1, IQSEC3, DOK5, VGLL3, PALM, RGS4, LRRN4CL, CNTNAP2, PLPP7, ANGPTL1, TENM3, DDR2, TMEM130, AEBP1, NPR3, INMT, FIBIN, ADAMTS12, TWIST2, NXPH3, CDH11, THBS1, SCRG1, HSPB6, COL6A3, P3H3, ADCY5, CERCAM, TAGLN, ONECUT3, TENM4, HMCN1, MXRA8, TUB, DCN, LUM, CIMAP3, GAS1, PRELP, MFAP2, SHISA2, ISLR2, HAND2, HSPB8, ANTXR1, EFNB3, JPH2, MFAP5, COL8A1, ROR2, FLNC, SPON1, COL12A1, WNT2, RERG, HIF3A, CST1, SCARF2, SPOCK1, NRXN2, PID1, PLXDC2, ATP1A2, SERPINF1, TIMP2, HTR1D, NACAD, AOC3, SEMA6A, ZFHX4, SMOC2, INHBA, FKBP10, SYT7, ARHGEF25, CHRDL1, VCAN, RRAD, CYS1, CSDC2, MUCL3, SHISAL1, FMO2, FNDC1, PCSK1N, CADM3, ELN, COL1A2, NRXN3, DACT1, ANXA13, ACSS3, CLMP, EPHA7, GREM1, PLIN4, AOX1, CST2, HTRA3, MN1, PDLIM3, PDZD4, STUM, MYH11, THY1, BNC2, NTM, NLGN4Y, TAFA5, FOXP2, RSPO3, VSIG1, FN1, SPEG, ELFN2, ADGRD1, COL3A1, SHISA3, SLC7A4, NPTX2, SORCS2, DKK2, GXYLT2, EFEMP2, FAP, PRRX1, ADCY2, RBP4, CHRDL2, TRABD2B, GASK1A, DES, TGFB1I1, COL11A1, MYL9, CNN1, SIX2, SYNPO2, ZBTB16, GFPT2, THBS2, CILP, PLN, SLIT2, RAMP1, NDN, HSPB7, ACTA2, COL14A1, BMPR1B, LMO3, SGCA, GREM2, EFEMP1, MOXD1, DACT3, CACNG4, CTHRC1, WNT11, KCNK3, VSTM2L, PTGER3, DCLK1, BGN, FBN1, RNF150, FREM1, PCDHB5, CCDC8, RASSF10, RASL10B, MRGPRF, MFAP4, MATN3, XPNPEP2, ABCA9, PODN, SLC22A17, CCDC80, HMCN2, SSC5D, MMP11, MAP1A, ALDH3A1, APOB, APOD, MEDAG
Column: 12944_2024_2122_MOESM2_ESM.xlsx-Table_S12-DGEs_in_High_and_Low_Risk_Groups_n_298; 12944_2024_2122_MOESM2_ESM.xlsx-Table_S12-Unnamed_1

Paper: PMC11077862 (part 4 of 4)
